Paper: PMC6272371
Source: Rummagene, which extracts columns of genes from supplementary tables. Genes are given as human symbols even where the study used another organism, and not in the table's order.

Column: molecules-20-04042.nxml--Atom_2
Caption: derived from the ab initio calculations using B3LYP with the 6-31G* basis set (see **Table 5**)  Atomiccharge of m-nitrophenolC1C2C3C4C5C6NO1O2OH2H4H5H6H
Genes (5): C2, C3, C4A, C5, C6

Column: molecules-20-04042.nxml--Atom_1
Caption: derived from the ab initio calculations using B3LYP with the 6-31G* basis set (see **Table 5**)  Atomiccharge of m-nitrophenolC1C2C3C4C5C6NO1O2OH2H4H5H6H
Genes (7): C3, C4A, C5, C6, FUT1, HMX1, RLN2

Column: molecules-20-04042.nxml--Atom
Caption: derived from the ab initio calculations using B3LYP with the 6-31G* basis set (see **Table 5**)  Atomiccharge of m-nitrophenolC1C2C3C4C5C6NO1O2OH2H4H5H6H
Genes (8): C2, C3, C4A, C5, C6, FUT1, HMX1, RLN2
